Paper: PMC7947204
Gene lists read by software from the paper's tables and supplementary files (Rummagene). Names were converted to human gene symbols, whatever the organism studied; row order is not kept.

Column: fnins-14-598617.nxml--Gene
Caption: designed using Allele ID software version 7.84 (PRIMER Biosoft) as can be observed in **Table 1**  Primers designed for the qRT-PCR experimentβ-ActinAPPiNOSSOD1BCL2BAXGPX-1CAT
Genes (5): APP BCL2 BAX SOD1 CAT
